Paper: PMC8870576
Gene lists read by software from the paper's tables and supplementary files (Rummagene). Names were converted to human gene symbols, whatever the organism studied; row order is not kept.

Column: pgen.1010050.s012.xlsx-Sheet1-Unnamed_6
Caption: substitutions, and 7 SNPs were predicted to be damaging through at least one algorithm (**S5 Table**)  The potential effects prediction of the missense SNPs using SIFT and Polyphen-2.(XLSX)  Click here for additional data file
Genes (6): COASY, FAM107A, FAM186A, KIF9, LRRC34, TMBIM1

Column: pgen.1010050.s008.xlsx-Sheet1-Unnamed_4
Caption: SNPs were observed to affect gene expression levels in sigmoid or transverse colon tissues (**S1 Table**)  The significant eQTL SNPs in sigmoid and transverse colon tissues from GTEx.(XLSX)  Click here for additional data file
Genes (35): AS3MT, ATF1, BORCS7, CABLES2, CERS5, CFAP44, COX14, CRAT, DCBLD1, DDO, DHX35, FADS1, FADS2, HLA-F, HSD17B1, LIMK2, LIPG, LYZ, MTHFSD, NMRK1, POU2AF2, POU2AF3, POU5F1B, PTPA, RHPN2, SACK1D, SFI1, SHROOM2, SLC68A1, TMBIM1, TMEM258, TOX2, TUBG2, ZFP57, ZNF429
